Paper: PMC12754788
Gene lists read by software from the paper's tables and supplementary files (Rummagene). Names were converted to human gene symbols, whatever the organism studied; row order is not kept.

Column: lqaf201_supplemental_file.pdf-4-Unnamed_2
Genes (9): ZNF346, TMEM150B, MCM8, HELB, PRIM1, EIF4EBP1, RPAIN, NEU1, YBX3
